Paper: PMC7072678
Source: Rummagene, which extracts columns of genes from supplementary tables. Genes are given as human symbols even where the study used another organism, and not in the table's order.

Column: cancers-12-00409.nxml--Gene_ID
Caption: After utilizing the program, there were 29 possible missing proteins in the HBx group (**Table 7**)  Summary of proteins identified by the human protein atlas (HPA) databaseENSG00000249319ENSG00000266074ENSG00000184305ENSG00000150361ENSG00000114796ENSG00000257767ENSG00000277363ENSG00000166106ENSG00000151572ENSG00000112175ENSG00000165325ENSG00000153266ENSG00000182256ENSG00000135414ENSG00000185352ENSG00000050030ENSG00000106689ENSG00000162761ENSG00000126243ENSG00000255152ENSG00000143867ENSG00000270885ENSG00000249884ENSG00000273049ENSG00000204335ENSG00000217236ENSG00000162526ENSG00000273820ENSG00000279327
Genes (24): ADAMTS15, ANO4, BAHCC1, BMP5, CCSER1, DEUP1, FEZF2, GABRG3, GDF11, HS6ST3, KLHL1, KLHL24, LHX2, LMX1A, LRFN3, NEXMIF, OSR1, RASL10B, RNF103-CHMP3, SP5, SP9, SRCIN1, TSSK3, USP27X
